Paper: PMC6528616
Gene lists read by software from the paper's tables and supplementary files (Rummagene). Names were converted to human gene symbols, whatever the organism studied; row order is not kept.

Column: Table_1.DOCX-0-Strain_ID; fmicb-10-01049.nxml--ID
Caption: 2014, and assembly quality metrics were obtained using QUAST 4.0 (Gurevich et al., 2013; **Supplementary Table S1**)  Click here for additional data file
Genes (8): PSMD1, RPS13, RPS18, RPS23, RPS24, RPS25, RPS26, RPS27

Column: Table_5.DOCX-0-ID
Caption: Twenty-nine isolates from the follow-up investigation, representing different sampling dates and sources (**Supplementary Table S5**)  Click here for additional data file
Genes (17): PSMD1, RPS13, RPS15, RPS16, RPS17, RPS18, RPS19, RPS20, RPS21, RPS23, RPS24, RPS25, RPS26, RPS27, RPS28, RPS29, RPS5
